Paper: PMC11277191
Source: Rummagene, which extracts columns of genes from supplementary tables. Genes are given as human symbols even where the study used another organism, and not in the table's order.

Column: ijms-25-07731.nxml-Table_1-Cytokines
Genes (8): CCL2, CXCL10, IFNG, IL10, IL2, IL4, IL6, TNF
